Gene lists read by software from the paper's tables and supplementary files (Rummagene). Names were converted to human gene symbols, whatever the organism studied; row order is not kept.

Genes (12): FECH, ABCB7, SLC25A38, GLRX5, HSPA9, SLC19A2, TRNT1, NDUFB11, YARS2, LARS2, PUS1, HSCB
Column: diagnostics-12-01752.nxml--Gene_Anomaly_Chromosomal_Localization

Paper: PMC9320983
